Gene lists read by software from the paper's tables and supplementary files (Rummagene). Names were converted to human gene symbols, whatever the organism studied; row order is not kept.

Genes (913): ANXA4, NRTN, AMIGO2, ACHE, HSP90B1, SVEP1, SNAP25, NETO1, TXNL4B, PTPRC, TPI1, LECT2, CR1, CBS, EPHB2, TXNDC5, UBE2L6, METAP1, ECI2, ENO2, CTSE, COL6A2, STX16, NTRK2, TEC, TREM1, PLEKHO1, GGA1, TLL1, PCDH17, ADAMTS5, FBLN5, CRAT, TRIM40, GRHPR, TNFRSF10B, BOLA1, PTK7, PAM, TYRO3, BPIFB2, SNAP29, IL11RA, GPC1, NPL, FER, SCARF2, MAPKAPK2, TPSAB1, B3GAT3, BCL2L15, PXDN, APOB, CFHR3, CDHR2, SAR1A, SELENOM, TCTN3, BDNF, TTPAL, PCSK1, LAMC2, NOG, DPEP1, TXN, ADH5, NEK7, NUCB2, REG3G, C5, TMPO, UBE2C, KLK8, PARK7, GPR158, NISCH, ASPH, LAP3, CLEC12A, COL15A1, PSG7, RNF149, ACADSB, FADD, CEACAM1, FBLN1, KIAA0319, CALCB, PLXNB2, CHMP1A, CHIT1, GDNF, SELENOF, ARSB, ACAN, CLINT1, NFKB1, CASP3, CLSTN2, MCEMP1, PNKP, SF3B4, FCN2, PCSK9, DSG2, TIMP2, COL6A1, TAPBP, GAS2, ATXN3, ADGRB3, TMEM132C, SLC16A1, LRRN1, ANTXR2, PARP1, EPS8L3, HAVCR1, BCAM, SOST, SPARC, SSC5D, CFHR2, EVA1C, ALDH3A1, PDCD1LG2, SEMA3F, DLL1, GRPEL1, GRP, CST6, CHKB, MICALL2, C1RL, MGAT2, MAP1LC3A, HS6ST3, ANGPTL1, NQO1, PSMB4, S100A14, AGFG1, DECR2, CDSN, GPNMB, ARFIP1, ACRBP, GPX7, PEX14, B4GALT1, NOTCH3, ADAMTS15, SDC4, ENPP5, SH3PXD2B, TRABD2A, TXNDC15, CAB39L, PDCD6, SHPK, MATN2, FAM20B, PUS1, POSTN, STC2, RELT, PCBP2, UST, HLA-DQA2, ANTXR1, PCDH1, NPTX1, IGFBP3, CSF1R, FGG, PRCP, ELANE, DNAJC17, CTSD, CBLN2, CRELD1, CD101, ERAP1, CD109, STIM1, PLA2G15, ZYX, GLDN, PSG5, TAPBPL, SULT2A1, JAG1, SEMA6A, CTRB2, LMAN2L, LAYN, C2, RHOC, OPTC, ULK3, TXNDC9, SULT1A1, ICAM2, DCPS, MAPK13, SPHK2, APOBR, MTHFS, MMP9, GCKR, FBN2, PDIA6, PCDH12, CD276, TEK, QPCT, LY6D, SERPINB5, PALM, REG1B, DCTD, PDE3A, FKBP4, EIF5A, IL7R, PGF, INHBB, CARD9, SNX15, WWOX, ATXN2L, F13B, CREG1, GNPTG, CA4, CROT, BPGM, TECTB, SHMT1, PNLIPRP1, REG4, CCM2, APOM, DBN1, PREP, ALOX15B, TFRC, GIMAP8, ALPG, RGMB, ICAM3, CXCL1, PTH1R, ADAM9, RAD23B, SMAD3, CCL19, CNTN5, SHANK3, TPPP3, TNFRSF6B, A4GALT, IL1RN, PDE4A, CHN1, ASF1A, LRP11, ADM2, PROCR, EPHB4, SFRP1, SERPIND1, SIGLEC6, DNAJC27, AGER, FH, RSPO2, ERI1, ALDH1A1, ANXA1, QPCTL, GBP4, TCN2, CEMIP2, ADGRE2, OLFM3, ASPN, SLAMF1, IFI30, CLN5, APOBEC3G, C1orf56, LAG3, TNFRSF10A, ATF6B, HIBCH, H6PD, CHLSN, GPT, BDH2, FLII, TANK, CLEC4M, AREG, PLXDC2, CD83, WBP2, CPNE1, ENPP6, CEP170, CEP112, TNFSF14, PTGDS, ENTPD2, GSTO1, CFB, HAVCR2, NUDT9, TYRP1, AMPD3, DAG1, MEGF9, SERPINA10, PLEKHO2, SPP1, CD80, IDUA, NPPC, POMGNT2, NECTIN4, GAS6, CAPG, SLITRK3, METAP2, CEACAM5, CXCL12, DCLK1, EPB41, SPON1, RABGAP1L, SDCCAG8, CRTAM, RNASE10, VTI1A, CD300LF, ENTPD1, GIPC2, GZMA, TGFBI, MXRA7, GOT1, GALK1, PTPRZ1, DARS1, CHST1, CPXM1, DOK2, CD160, CCNH, INPP5B, CD38, RSPO3, NUDT5, SPON2, TREML2, OLFM1, B3GNT7, CCL28, NBL1, GLRX, FSHB, STX4, SCP2, ASPSCR1, QSOX1, B4GAT1, FETUB, CDH6, LINGO1, CNDP1, KRT5, GGACT, F11R, CTRB1, B4GALT2, GAS1, CSF1, COL2A1, IFI16, BAG3, TNR, MET, TNXB, SEMA7A, VAMP5, ENTPD6, BTD, NCK2, MMP8, C1QTNF4, PPIC, CRYBB1, DUSP29, MUC13, PRDX6, ADH1C, GGPS1, ENGASE, LTA4H, GLT8D2, CPA4, LILRB2, CPPED1, ERN1, APOA1, IL6ST, EIF4G3, DTX3, SMTN, VWF, STAT6, DPP10, NMNAT1, CCL11, C11orf68, ITGAL, TSPAN15, PFKM, SMPD1, DNAJB4, IL1RAP, SRP14, EZR, MAX, STAT2, ADH4, B3GALT6, COMMD1, CLGN, ACVRL1, CNTN4, C6orf58, CBLN1, CFD, FOXO3, SPINT1, ERC2, SEMA4D, CBLN4, ANXA7, PLXND1, SERPINA3, SV2A, PDGFRA, IDI1, SERPINB9, GIT1, PER3, FBP1, HMOX1, TMED8, SERPING1, ENO3, MAD1L1, IRF2, SORBS1, VAMP8, ESM1, WARS1, TIPE2, GFRAL, TNFRSF9, BCL2, SLITRK6, NCAM1, PNLIPRP2, LILRB5, IL5RA, PDGFD, CASP8, GHR, NAPRT, IL12B, PRPSAP1, ESD, PGM2, IL1R1, PAG1, JUND, NAP1L4, DKK3, GNGT2, FRZB, CHI3L1, CACYBP, NCR3LG1, GLIPR1, OGN, CCN2, C1QTNF5, TLR1, GSTA2, MMUT, CALB2, CCN1, PDLIM7, CXCL17, PDGFC, MDH1, PSAT1, IGHMBP2, OBP2B, FAHD1, RANBP1, HMOX2, LIFR, FAM20C, NEO1, PCYOX1, SMPD3, NAGK, ACP1, IL36R, AAMDC, EGF, ACY1, UGT1A1, CSF3R, ACOX1, ACADVL, CSK, LIPG, SDCBP2, DECR1, GUK1, NCAN, HHIP, SERPINB13, SH3GLB2, SIRPA, FAM20A, LATS1, LRP12, HMBS, HPCAL1, CLEC4G, MGMT, LGALS8, APOH, MEP1B, CD14, PRRX1, CCDC126, TESC, TLE5, MATN3, ATXN10, EDIL3, NPW, YWHAB, LRP10, ITGB5, SCARA5, HCLS1, APOE, TIRAP, GRAMD1C, FCER2, COL6A3, LRCH4, ITGA2, LEPR, ATIC, CPVL, GSTA1, MFNG, CYTL1, PYDC1, CTSB, CHST12, NHERF2, CNN1, UGT1A6, ADAM15, AHNAK2, FCGR3A, ANXA5, PPP1R14D, BTN3A2, LY75, LTF, STAB2, TRIL, S100A16, TNC, GMPR2, TMPRSS15, MTRF1L, PKD2, KREMEN1, LEAP2, PROK1, PROS1, TF, AK1, FGFBP1, CCL27, FYN, KLKB1, GLB1, RPE, HGF, FUCA1, CFH, FCGR3B, ORM1, GAPDH, CXCL16, MDK, CD55, WWP2, LTA, CCL25, TNFRSF17, ITIH5, KLC1, FREM1, LRRC32, CNP, RAB22A, KYNU, WFDC1, ATOX1, LGALS9, NADK, CD46, COLGALT1, PRSS27, CCL21, COMT, SERPINF1, NT5C3B, CRELD2, CKAP4, CSRP1, IGFBP7, PTS, SUSD2, MSMB, S100A4, ALPP, IGFBPL1, PIP4K2A, ASRGL1, RTN4IP1, PDXK, FOLR3, GSTP1, PRKCA, ST6GALNAC5, GSTA3, SH3BGRL2, RGS18, CFL2, EFNA1, CTSS, RNASET2, HSPA1A, GDF15, EPHB1, POMC, TPST2, MANBA, PSG9, EFEMP1, ECI1, PLG, ERAP2, IRF3, ADGRE5, ADH1A, HDGF, PLXNA1, LILRB1, TFPI, CD226, MYBPC1, S100A6, TIMP4, GM2A, DNAJC10, TFPI2, TPST1, SERPINA1, NMB, SH3BP2, KLB, INSL5, SCGB1A1, LYN, PRRT3, CDNF, SCUBE1, GIMAP4, RCN1, CGA, GCA, GOLM1, CRTAC1, PPID, OMG, PKDCC, KAZALD1, ICAM4, SULT1A3, TMEM106B, TIMM10, BTN3A3, IVD, DARS2, TOP2B, MMP7, DUT, NDST1, LPCAT2, CD209, APMAP, CHMP3, UBE2F, LY86, LRIG1, SARS2, TSPAN8, SPINT3, LILRA3, C1R, FBP2, CA12, MPI, GRAP, PGLYRP2, ERLEC1, PBXIP1, BTN2A1, CAB39, CRH, CCL17, SMAD1, CRYZL1, RALY, CCN4, MCL1, TGFBR1, HLA-A, LGMN, OLR1, UBLCP1, FOLR2, PTHLH, AFP, CTBS, SERPINE1, S100A2, GALNT5, APRT, GMDS, EPO, AKR7A3, CAMP, ISLR2, KLRD1, MGAT4C, LRRC25, PTGR3, CPOX, PCSK7, EREG, SFTPA1, C3, TAC1, AHNAK, BCAT2, ELN, RBP7, TGFB2, TBC1D17, EVI5, CGREF1, CEACAM8, SLIT2, GSN, LGALS4, PMS1, IL31RA, IGF2R, PENK, ADH1B, MAMDC4, TACSTD2, NIT2, TPSD1, CREB3L4, MXRA8, NEXN, ANGPT1, ERBB3, LCT, GCDH, GIMAP7, SEZ6L2, CTF1, LTBP4, WFIKKN1, PSAPL1, FN1, HMCN2, PIANP, AKR1D1, GGT1, MFAP2, APOF, IL10RB, ARF4, COL3A1, HNRNPAB, DNAJB12, B3GNT8, OPCML, PLXNC1, IFNGR2, MAP2K1, GFRA2, MPPED2, TYMP, SCG3, CRACR2A, PGLYRP1, ERO1B, GPC5, MAPRE2, PLA2R1, KYAT1, HRC, CA3, MSR1, PPIE, SAMD9L, CTSF, PARD3, RETN, PRDX1, ITGAV, AGAP2, CTSA, LILRA4, HPSE, SLMAP, H1-10, MAP2K3, CPTP, ALAD, PIGR, SFRP4, CFHR4, TBCE, NIF3L1, PTPN9, HYAL1, CA1, TNFRSF11A, CDON, LARGE1, IRAK4, EFNA3, EPHA1, LMAN2, FLT1, CHRDL2, SERPINA5, SOD2, NPY, ASIP, NEGR1, THBS4, ANXA2, HAGH, MANEA, CCL15, STXBP1, ARSK, PPP2R5A, UBASH3B, PDGFA, PF4, CSGALNACT2, TNFRSF8, SNUPN, CAMKK1, NCR3, THBS3, UBE2N, GNAS, CYB5A, EBAG9, MTUS1, RNASEH2A, HBZ, DNER, ING1, CA11, KPNA2, IGFBP6, MAPK3
Column: 41392_2025_2547_MOESM4_ESM.xlsx-Supplemental_Data_16-Unnamed_3

Genes (603): ULBP2, CPVL, APMAP, KHK, ENPP5, CDHR2, GZMM, CASP7, ST6GALNAC5, ADH5, TPST2, CD68, POFUT1, FKBPL, F12, UBE2F, APOL3, CD109, ST6GALNAC6, VAMP8, HIP1R, CYTL1, MCF2L, WWOX, LYVE1, NID2, PRSS57, TDRKH, MUC13, EDIL3, COL15A1, HSP90B1, TPSAB1, ADGRE2, CNPY4, PLOD2, NEGR1, MMP9, NPY, ADI1, SSC5D, HCLS1, TACSTD2, PAPPA, CBL, TXNDC5, HDAC2, ATXN2L, GCA, C6orf58, KRT5, SPON1, ERAP1, CDH17, LGALS8, NEXN, PRDX1, HHIP, CXCL10, GFRA3, GAS1, GDF15, DOK2, GDI2, NAGK, GPNMB, HMOX2, NFKBIE, RBP7, WARS1, CAMKK1, ABO, LPL, PI3, PYY, MTHFS, ASIP, PPP1R14D, MST1, LRRC37A2, GNPTG, PALM, CCL3L1, PBXIP1, PPID, EFHD1, RHOC, KRT19, COL6A3, TAPBP, CHIT1, POLM, AOC1, CD46, ACP3, PGF, WFIKKN2, CTRC, SMAD3, CD164L2, CXCL11, DNM1, CSRP1, SCUBE3, B4GAT1, SLAMF7, CXCL12, HPCAL1, SORT1, ARHGAP1, IL17F, PTGR1, ITGAL, IGFBP5, MERTK, ANXA2, DCPS, ISM1, THBS4, SUMO3, CD14, SULT1A1, DTX3, EPHB4, OLFM4, SDC4, CCDC126, DUSP29, SFTPA2, APOF, FBP1, IL18R1, MSRA, ADAMTSL5, LYPD3, PRAP1, OPTC, TAX1BP3, KLRD1, GRN, ELANE, UBE2L6, AGRP, COL6A1, HMBS, PDHX, IL34, IVD, LEAP2, C2, CXCL1, TWSG1, ERO1B, AAMDC, CPN2, SVEP1, CACYBP, ADGRB3, XPNPEP1, VTI1A, NCR3, HLA-C, APOB, CAB39L, UGT1A1, SERPING1, OLA1, PCBD2, ACAA1, ERAP2, PRSS53, SNPH, PCOLCE, SELENOM, PDXK, CCM2, GBP4, MICALL2, SLITRK6, ANKMY2, HNRNPAB, SEMA6A, THBS2, THG1L, ACOX1, DPP4, ENTPD1, FN1, PMEL, MSMB, FDX1, CD83, TFF3, EPHX2, PLXNA1, LILRA3, ERBB3, ADGRE1, GSTO1, IL17RD, TSPYL1, EVI5, SPINT1, TXNDC9, SDF2, TIMM10, MEP1B, KRT1, MDH1, PHACTR2, CLIC1, SUSD5, HEBP1, ANXA3, AZGP1, ELMO1, TNFRSF19, TYRO3, NFKB1, KLK3, SMPD3, IL1R2, SDSL, GALK1, CMPK1, MLN, LACTB2, TRIL, HLA-A, OGN, NRP1, CTSS, SNUPN, MFAP2, ABLIM3, EXTL1, TPSB2, SNAP25, ERI1, TSTD1, LRP11, DPY30, AHSP, VSTM2L, GPC5, TIMP4, CCDC50, SKAP1, ENDOU, CHST12, MPI, COLGALT1, NECTIN4, PKD2, COL6A2, ARHGEF25, CD276, ELN, HRG, PLXND1, CCL5, GBP2, APOA1, EFEMP1, ADH1A, LTB, TLE5, EPHB6, CD55, CD248, LANCL1, RABGAP1L, MSR1, PLEKHO1, GUCA2A, MGAT4B, PRG2, GDNF, CNTN4, THOP1, CFHR2, CCL3, NT5M, CYB5A, GZMB, CHRD, RARRES1, FBLN7, GPC6, FTCD, ALOX15B, LGALS4, IQGAP2, SCIN, CLIC5, DNER, POGLUT1, MTHFSD, LTF, HBEGF, KLKB1, TNFRSF9, CRTAC1, EDN1, CDSN, WFDC2, LAMC2, VTN, MUSK, PRCP, LRRN1, AFP, COLEC11, PRSS8, TNFRSF10A, PGD, WBP2, ANGPT1, ERBB2, ANGPTL1, PRKG1, TNFSF12, TMED8, CD72, KAZALD1, CA12, FKBP4, TSPAN8, DCTPP1, FABP4, PTGR3, ALDH3A1, PIP, GRP, APOA4, MMP16, F11R, OMD, SUOX, IL33R, HDDC2, TACC3, HLA-DQA2, SLITRK3, MAP2K1, CARD9, BST1, ADH1B, CD80, EPHA2, LCT, APPL2, SCARA5, KDR, AHNAK, GLDN, AGXT, CNTN1, SHBG, GFRAL, IL6R, ATP1B2, CTSF, BTN3A3, TNN, OLFM1, PLTP, TNFRSF6B, SLAMF8, ITGB5, IL7R, OGA, SERPINA1, IL17RA, CCL18, SEMA3F, CRAT, AK1, FURIN, DARS1, DSCAM, MMP19, ATIC, FKBP1B, ADAMTS5, TMEM132B, PDLIM7, PLXNC1, ACHE, PENK, NAAA, APOBR, CHST4, QPCT, LIMA1, RPIA, OBP2B, TFPI, TP53I3, SFTPD, TXNL4B, MMP7, QDPR, PARD3, XXYLT1, GLB1, FETUB, MAX, CDH5, RSPO3, LRFN4, CGREF1, OPLAH, ASPSCR1, APOM, PCSK7, PTS, PLAU, RSPO4, SNX8, CCL21, GPT, MAPK13, B3GAT3, CYB5D2, TCEA2, VCAN, APOL1, CNRIP1, DNAJB4, ACVRL1, ANPEP, ITGBL1, CTRB1, SERPINF1, ITGA5, DAG1, CD160, RNF43, C5, PF4, GFAP, REG4, ANXA5, SCARF2, IGFBP7, HSF1, GFRA1, SCAMP3, EIF2AK3, BOC, PCK1, BTN3A2, ATXN3, LILRB2, CD164, ADH1C, MAPK3, SNX18, HRC, ACP1, SERPINA3, GPR158, CCL19, APOE, UGT1A6, LIN7B, GIPC2, TYMP, CFHR1, CHST11, MCFD2, ATXN10, VEGFA, MAP2, CCDC80, HP, BCAM, ROR1, FUCA1, EBAG9, FAHD1, RGS18, TFRC, SLPI, NDST1, CSF1, LY6D, NT5C3B, MMP8, IGHMBP2, MICB, PDLIM4, PARK7, EPB41, TNFRSF10B, MAPKAPK2, FCGR3A, FCGR3B, CREG1, CELSR2, CX3CL1, GGCT, MXRA8, CPNE1, DPP10, ACY1, HS3ST3B1, TCTN3, PC, SH3BP2, IL17D, NQO1, C3, CHKB, TTC9, HGF, RTN4IP1, STX4, TPSD1, KYNU, ACRBP, DDHD2, FER, GAS2, SH3GLB2, ASPN, MAMDC2, LRIG1, COL1A1, CEMIP2, CFHR4, LILRB1, CAPZA1, TOP2B, CCL28, FKBP5, FOXJ3, MCL1, HAVCR1, FCGR2A, IL1RN, GNAS, FBN2, ST8SIA6, CDON, PKLR, GM2A, SIGLEC11, SPOCK3, LBP, INHBA, SEPTIN9, FCN3, MATN2, MTRF1L, F13B, SMPD1, GGT1, CD38, IL6ST, TRDMT1, KNG1, TCN2, PLXNB2, RELT, CA3, RSPO2, CDHR5, AREG, SFRP1, ANXA4, NCAM1, PDCD6, STX16, TBCA, CEP20, MSLN, LMAN2, TNFRSF12A, SIGLEC7, PRTG, GPX1, MZB1, PTPN9, CALB2, OPCML, CILP, DPEP2, APLP2, HGFAC, PLG, GZMA, CAPG, BMP6, SDHB, LATS1, QSOX2, EPHB2, H1-10, AKR1B1, PPIC, GLIPR1
Column: 41392_2025_2547_MOESM4_ESM.xlsx-Supplemental_Data_17-Unnamed_3

Genes (792): LGALS3BP, SUGT1, GRHPR, SERPINC1, GHR, FCRL1, ENAH, PDXK, FN1, MCL1, BDH2, NIT2, NT5M, ISG15, CPA2, APOA4, MUC16, GIMAP7, FN3K, HLA-DQA2, PRKG1, GLRX3, SELP, LAMA4, MERTK, SDCCAG8, PDGFD, VASN, TARBP2, CD6, CNN1, ENGASE, AAMDC, ROR2, FGF9, TGFBR1, CNDP1, ASPH, RAB21, KIR2DL4, ABO, CRLF1, C11orf68, CEACAM8, CERT1, CAT, EGFR, LY75, CDH11, SULT2A1, ENPP5, PCOLCE, SEMA5B, BTC, NIT1, IGFALS, PRSS2, MCFD2, TMEFF1, PLG, SNX11, JUND, MANBA, GGH, NID2, LAMP1, BST1, MANF, LCN15, ITIH3, RHOC, TNFAIP3, LYAR, RPS6KA1, PLAT, SDHB, SPARC, DNER, SWAP70, LRRC25, GNAS, NPY, LGALS8, CD200, SERPINF2, ARL4D, SKAP1, CCS, B3GNT7, PFKM, PSG9, INHBA, KAZALD1, CXCL12, PC, PRRT3, CD209, ALPG, PON2, PILRB, FCER1A, HINT1, COL10A1, EPB41, ALDH3A1, DNAJB4, GPX1, PGP, FOLH1, AGRP, IDO1, PENK, CX3CL1, APOH, SULT1A1, ALCAM, COMT, APOBEC3G, DCN, LPO, CBL, PXN, GUK1, FRZB, IL11RA, ITGB5, FGL1, SIRT3, NFKB1, SDCBP2, DTD1, TNFSF14, VSIR, GDF10, LTBP4, ABHD14B, OMD, RAB1A, GALNT10, ANGPTL1, NSF, IL12RB1, GORASP2, MPHOSPH8, NCAN, C4BPA, BPIFA2, YWHAB, CD274, PON1, STK4, SEMA4A, HAGH, PRTN3, ISLR2, LIFR, MPI, PREP, LRP11, F5, EIF4G3, WARS1, XPNPEP1, LDLR, CTF1, CST5, SNCA, IBSP, FAP, HK3, CCL3L3, PCOLCE2, GDF15, TEC, DNAJC30, SPINK4, CLEC4G, CPM, A1BG, AMY2B, FCRL4, NECTIN2, B4GALT6, RET, GSTM1, AKR7A2, UBE2L6, CACYBP, CA13, DAG1, CYB5A, SAR1A, RGMB, THSD1, GGPS1, KRT1, TMEM190, PDGFA, ADM, TFPI, IL1R2, CLPS, CCL5, NECTIN4, RALY, EPHA1, ANXA2, UBE2C, GDNF, SELL, ANTXR1, ORM1, CBLN4, GSTO1, TMEM132A, PCSK7, FBLN1, THBS4, NOTCH2, SNAP29, ANGPT1, CHST1, PDIA5, EIF4B, B3GAT3, PRXL2A, EPHB4, HCLS1, LTBR, CD79B, DUT, SOD2, CYTL1, GP2, SUSD1, SELENOF, DKK1, CSF1, HPSE, TNFRSF11A, C1S, RNASE6, C1QTNF3, CDH1, LRP10, HNRNPAB, SMPD1, IL17F, CLIC5, NCAM2, FOXO3, ERAP1, NEXN, ROBO1, NMRK1, UPP1, OSCAR, KYNU, LRPAP1, ACADVL, POR, WFIKKN2, VSNL1, SPARCL1, LGALS4, CRAT, DAPP1, PIBF1, GRAP, MMP1, TYRP1, HRG, PTHLH, ASRGL1, HSPB6, PMVK, LTBP2, GDI2, TNN, CALCB, ANXA4, APOC3, PDCD1, CD38, VPS26A, F10, FAM162A, CAPG, ENDOU, PXYLP1, CCDC126, SFRP1, IL10, UNC5C, SEMA4D, MESD, WWOX, CPNE1, VWC2, CD68, CCL28, CEACAM1, CTSZ, PROS1, RPIA, ADAM8, AGRN, CCN4, PIP4K2A, VNN1, ASPN, CEP170, LCT, GRP, CEMIP2, TYRO3, UBE2F, RETN, NELL1, POLI, TGOLN2, PCBD1, FABP2, FAS, UGDH, KCNAB2, IL18BP, NOG, VTI1A, CRACR2A, ACYP2, TMEM106A, CSRP1, CD22, CSGALNACT2, CXADR, LMNB1, MSR1, CASP3, CRABP2, RSPO4, CXCL6, PRDX1, KREMEN1, GNPNAT1, KLC1, EFS, FLII, MAP3K3, GPC5, OXT, MMP12, FASLG, DEF6, TREM2, SSC5D, CCNH, EPPK1, ESD, RSPO2, NUDT2, IL6ST, SHBG, LGR5, PMM1, IL1RN, LAG3, TAFA5, BOC, KLRD1, SIRPB1, LAMC2, ENTPD6, ADAMTSL2, SCARA5, TTL, CHAC2, WFDC1, CD72, BPIFB1, CRELD1, IRF2, MFAP4, CAMP, AKR1D1, CCL3L1, MRC1, PRCP, PPA1, TXNDC5, SIGLEC9, EPHB1, TACSTD2, SMAD1, SLC39A14, SST, SHISA5, MST1, CNPY4, ARG1, MVB12B, LHB, RAD51D, PDHX, PDCD6, OGN, QSOX1, NUDCD3, SCP2, SEMA3E, NTM, HTATIP2, CTSB, TIMP2, PROC, AZGP1, RWDD1, MRC2, ITIH4, PNP, COL6A3, SEZ6, SIRT2, HAVCR2, SELENOW, GAS1, SCARB2, ETFA, KLK3, ACHE, FXN, LTF, FKBP4, PDLIM7, ELANE, SOD3, SEL1L, HBEGF, PPT1, SESTD1, LRRTM2, SIGLEC1, SVEP1, PDGFRA, GPC6, HEXIM1, ING1, ACAN, ULK3, MANSC4, GFAP, ATOX1, BPNT1, FLT3, ENPEP, CLEC3B, SAT2, GPRC5C, SPINT3, CAB39, PILRA, NMRAL1, DLL1, FCN1, PDE5A, IPCEF1, WWP2, YES1, SELENOP, LILRB2, C8G, NMI, TGFBR3, KLB, ADGRE1, SRP14, PHLDB1, TPST1, VSTM1, TFRC, LXN, AMY2A, ENO3, SELENOM, IGFBP5, CNP, LZIC, TJAP1, CSTB, CD160, SPRR3, PLPBP, ACADSB, CCL24, FKBP2, NFU1, CLSTN3, GSTM4, NELL2, ACP5, CST3, LYZ, PDCD6IP, SNTB1, SDF2, MFGE8, IGF2R, QPCT, AMIGO1, SFTPA1, NEGR1, GIMAP8, G3BP1, B4GALT2, MAPK3, PRKD2, CAPS, STX1A, KPNA2, ARFIP1, CFD, PATE4, DTYMK, IGDCC4, NCR1, TNFRSF9, NMB, B4GALT1, CHMP3, PPIA, SFRP5, SNAP25, PALM, LGALS3, KLK14, AKAP12, HP, GSTM3, POSTN, DLD, LANCL2, MMP9, SDK2, CD164, SLITRK3, RSPO3, RBP1, SERPING1, MAP4K5, EPO, RTN4IP1, RBP4, CCL17, CBR3, NEO1, CRISP3, SERPINA5, RAB2B, LILRB5, LYPD3, DCXR, TNFRSF10A, RABEPK, PROCR, ANXA1, STARD5, SH3BP2, IL7R, NRXN3, FSHB, CCL3, ERO1B, LTBP3, TXN, CPLX1, KIRREL2, TNFAIP6, ATRN, RNASE4, TARS1, NDST1, GFRA1, EPHX2, PLXDC2, MATN3, C1QTNF9, SEMA6A, SIRPA, TREML2, NRTN, LILRA5, TAB2, MTHFS, FLRT2, IFIT3, CCDC80, GASK1A, OSMR, ESM1, TLR3, CCL25, CD300LF, CIAPIN1, ADM2, SHANK3, CST6, CD58, NFE2, CD28, NCAM1, MVK, DRC8, INSR, ADAM12, ICAM3, SIL1, AARSD1, PKLR, SELE, ADGRE2, ITIH1, FGFR4, BTN3A2, IL4R, CSK, FJX1, CPXM1, KRT5, MASP1, S100A11, HGFAC, PYGL, HMOX2, GP5, PTPA, ESAM, MEGF10, IGLON5, CES1, GIPC2, ZYX, EIF4E2, IFI16, YWHAE, SIGLEC6, ANGPT2, SOSTDC1, CDC27, PLEKHO2, CD101, NHERF2, VAT1, MATN2, NTRK2, NAP1L4, BTNL8, CPA4, PCDH7, ECM1, CCT5, GC, PDIA3, VGF, ST6GALNAC6, CLIP2, PTPN9, HADH, SOD1, CRH, BPIFB2, CCL13, SHH, IL12RB2, OVCA2, GLUL, CRP, GIPC3, CPZ, GAA, IL12B, PSG7, GHRL, COLEC12, UMOD, ERP29, CALCA, ERAP2, TLR1, CASP10, IDUA, EFEMP1, GMDS, IL17B, STARD10, ADH7, CES3, TAGLN, FGFR3, PDGFRB, HDHD3, CTSV, DKKL1, PACSIN3, FCRL3, STAB2, NPL, CHI3L2, BET1L, CCL27, NMT1, GALNT16, PSAP, CXCL17, ST6GAL2, PARK7, GPNMB, F11R, HS6ST3, LEAP2, PKM, COCH, TRIM5, SLITRK6, FYN, LRRN1, MSLN, MMP16, TK2, ENPP7, LGALS9, HS6ST1, ADAMTS16, NCF2, NME2, DCTD, PELO, SMOC2, SAMD9L, VAMP5, ACBD7, SERPINE2, PXDNL, CLEC7A, IL9, SCARF2, C1orf198, CLSTN1, ENTPD2, CD5L, FCN3, NT5C2, CLEC4M, APOA1, MFNG, EXTL1, ASL, IL10RB, PF4V1, PARVA, VWA2, SERPINF1, RBP7, ISOC1, CDHR1, AKT3, AMIGO2, MSMP, ACAP2, TRIM25, POGLUT3, SPTLC1, SHARPIN, PLXNB2, POGLUT1, PAM, MFAP2, LY6D, TNFRSF10B, APRT, HGF, PLTP, SCGB3A2, HDGF, CELSR2, NPDC1, PTPRK, VTN, CCL18, MINPP1, RTBDN, VAMP8, CALCOCO2
Column: 41392_2025_2547_MOESM4_ESM.xlsx-Supplemental_Data_18-Unnamed_3

Genes (5): C1orf198, SERPING1, ASPSCR1, DNAJB4, DNAJB12
Column: 41392_2025_2547_MOESM5_ESM.xlsx-Supplemental_Data_19-Unnamed_2

Genes (13): IL1RN, TNFRSF6B, ASPSCR1, SCARF2, SERPINF1, SERPING1, LILRB2, TRIM25, OGN, SERPINA1, EFEMP1, NID1, RELT
Column: 41392_2025_2547_MOESM6_ESM.xlsx-Supplemental_Data_24-Unnamed_2; 41392_2025_2547_MOESM6_ESM.xlsx-Supplemental_Data_25-Unnamed_3

Genes (5): C1QA, C1R, C3, C2, C1S
Column: 41392_2025_2547_MOESM6_ESM.xlsx-Supplemental_Data_33-Unnamed_2; 41392_2025_2547_MOESM6_ESM.xlsx-Supplemental_Data_34-Unnamed_3

Genes (147): SERPINF1, EIF4A3, PODN, MYH9, THY1, VEGFD, TCF12, LBH, SSC5D, IL6, RUNX1, TIPARP, CCDC80, GADD45B, RGCC, MT-ATP8, ATP1B3, LIMCH1, SCARA5, PCOLCE2, CD248, ANGPT1, NR4A2, OAF, GPM6B, HAS2, ASPN, LHFPL6, LEPR, SLPI, COL5A1, COL8A1, MATN2, COL3A1, COL4A1, PMEPA1, ITGBL1, INMT, EDNRA, MARCKS, MFAP5, DPT, IRF1, MYH10, SFRP4, CAVIN2, AOC3, ICAM1, MXRA5, TCF21, ENC1, ZNF331, VCAN, INHBA, SFRP1, PID1, POSTN, MACF1, NFIL3, CD74, IGFBP6, OGN, DBN1, CADM3, RGS2, CXCL2, NR4A1, IGF2, CAMK2N1, AOX1, PTGIS, MT1M, PI16, CCNL1, FOSL2, ADAMTS8, NR4A3, LITAF, FGFR4, EFEMP1, CCL2, RAPGEF5, CTHRC1, PDGFRL, ENTPD1, APOD, C1QTNF3, CD82, GADD45A, CD34, CRIM1, ACTN1, PPP1R14A, VEGFA, ACTA2, THBS2, ABLIM1, NPNT, ITM2A, THBS1, C11orf96, GEM, CDKN1A, SOD2, VMP1, BHLHE40, LRRN3, ITGA8, COL14A1, MMP19, NABP1, CSRNP1, IER3, NAMPT, ELL2, C3, LTBP1, MT1A, OMD, CNTFR, BGN, COL4A2, CLU, FBLN2, ACKR3, CREM, CPE, SFRP2, MAFF, SPINT2, MME, IGFBP4, MYC, GPNMB, CH25H, UAP1, ANTXR1, CTSK, COL5A2, SOCS3, ADAMTS4, SRGN, TAGLN, LMCD1, RAB31, BMP5, PLEKHH2
Column: 41392_2025_2547_MOESM7_ESM.xlsx-Supplementary_Data_S39-Unnamed_8

Paper: PMC12819415 (part 7 of 7)
